Gene lists read by software from the paper's tables and supplementary files (Rummagene). Names were converted to human gene symbols, whatever the organism studied; row order is not kept.

Genes (109): ABCA5 ACSM2A ACSM2B ADH6 ALDH6A1 ALDH9A1 ALG2 AMN APOM ARHGEF3 ARL2BP ATP6V0E2 BHMT CCL16 CES1 CFB CHAMP1 CPVL CREG1 CRYL1 CYP2J2 DAB2 DEXI DGAT1 DHCR24 DMGDH DRG1 EGR1 ENDOD1 ENTPD4 EPHX1 ERP27 ERV3-1 FCGRT FGA FGG G6PC1 GDPD5 GNG4 GSTM4 GXYLT2 HGSNAT IFNGR1 IKZF4 IMP3 IPO13 KIF3A KNG1 LEAP2 LPCAT3 LSS MAOB MASP2 MTARC1 MVK MX1 NAGK NFATC2 NUDT7 PAH PCSK9 PCTP PEG10 PHF8 PHYH PLA2G12B PNPLA3 PRKAR1A PTPN18 REEP6 SAT2 SCD SERPINC1 SERPIND1 SERPINE1 SERPINF1 SHBG SLC13A5 SLC23A2 SLC2A4RG SLC38A3 SLC40A1 SLC46A1 SLC5A11 SLC66A3 SLC6A4 SMCO4 SMPDL3A SPPL2B SPPL3 STIMATE STRADB STX18 TCF19 TM7SF2 TMED6 TMEM115 TMEM116 TMEM139 TMEM185A TMPRSS2 TP53INP1 TSPAN13 TTR TWSG1 UNK USP27X USP40 ZNRF2
Column: peerj-03-1292-s003.docx-0-Gene_Symbol
Caption: in leaf-treated HepG2 cells. The complete list of significantly regulated genes is attached in **Table S2**  List of up-regulated genes in HepG2 cells treated with the methanol leaf extract of T. indica with fold changes ≥1.5 (p < 0.05)  Click here for additional data file

Genes (87): AKAP12 ANKRD1 ANXA3 APOBEC3B AREG ARID5B BAAT BHLHE40 BOP1 CCN1 CDC20 COX20 CPED1 CPLX2 CRIP3 CYP24A1 DAZAP1 DENND2C DSP ENAH ENO2 ERRFI1 FAT1 FBXO17 FNBP1L GK GTPBP2 HIVEP2 HK2 HMMR HS2ST1 ID3 IFITM1 IL18 JAG1 KNSTRN KRTAP3-1 MAT2A MATN3 METTL1 METTL3 MRPS28 MTHFD1L MUC13 NDE1 NEK3 NFXL1 NKD1 NTAN1 OAS3 OSBPL10 P4HA1 PAK2 PCBP4 PFKFB3 PHKA2 PLIN2 POFUT4 PROM1 PTCHD4 RBM24 RNASET2 RNF43 RPL17 RUMY4 S100A3 SBF2 SCRIB SLC12A3 SLC2A14 SLC7A6 STK17A STK26 STOM TCF7L2 THOP1 TIGAR TNNI2 TRIM22 U2SURP VARS1 WDR45B XRCC2 ZFP36L1 ZNF114 ZNF146 ZNF778
Column: peerj-03-1292-s003.docx-1-Gene_Symbol

Paper: PMC4636403
